Paper: PMC6349704
Gene lists read by software from the paper's tables and supplementary files (Rummagene). Names were converted to human gene symbols, whatever the organism studied; row order is not kept.

Column: fgene-09-00712.nxml--Gene
Caption: over more than 20 genes contribute to the etiology of ALS (Chia et al., 20**1**)  ALS genes and their involvement in RNA processingSOD1TARDBPFUSC9orf72ATXN2TAF15UBQLN2OPTNKIF5AhnRNPA1hnRNPA2 B1MATR3CHCHD10EWSR1TIA1SETXANGCCNFNEK1TBK1VCPSQSTM1PFN1TUBB4ACHMP2BSPG11ALS2
Genes (25): ALS2, ANG, ATXN2, C9orf72, CCNF, CHCHD10, CHMP2B, EWSR1, FUS, KIF5A, MATR3, NEK1, OPTN, PFN1, SETX, SOD1, SPG11, SQSTM1, TAF15, TARDBP, TBK1, TIA1, TUBB4A, UBQLN2, VCP
